Paper: PMC13681417
Source: Rummagene, which extracts columns of genes from supplementary tables. Genes are given as human symbols even where the study used another organism, and not in the table's order.

Column: mmc1.pdf-8-HMGB2; mmc4.pdf-14-HMGB2
Genes (6): GAPDH, NOTCH3, FXR2, HMGB2, FMR1, FXR1

Column: mmc2.xlsx-dNPCs_DEGs_CtrlvsFXR1KO-Gene_Symbol; mmc2.xlsx-dNPCs_DEGs_CtrlvsFXR1KO-Ensembl_Gene_ID
Genes (203): FEZF2, MYD88, ABCB4, DCAF12L1, B4GALNT1, CCDC200, PARP9, MMP25, CACNG8, SCN4A, CCSER1, STOM, PDE6B, TPD52L1, TMEM132E, QNG1, DRD1, ATP2B2, CCKBR, EGR1, BEX5, MARVELD2, RGS4, QPCT, PCDH8, PCDH17, SAMD3, ADAMTS2, HS3ST2, POU2F2, GSAP, TTC9B, ZC3HAV1L, FILIP1, ADAMTS18, CCDC187, ZCWPW2, OTX1, TUSC1, ZDHHC22, PTPRN, LINGO3, TFAP2C, TAC3, PCSK1, VGF, LENG9, ATP2B3, FBXO4, CRH, ERBB4, NALCN, FTCD, FOXC1, ADAM28, LAMP5, DMRTA2, C14orf39, TRIM58, SLC16A5, VWDE, SLC24A3, NRROS, IL1RAP, GFRA2, NOS2, IRAK1, EVC2, MYCBPAP, PLAC9, KCNK3, NPTX1, LURAP1L, HAAO, ARHGEF5, C22orf42, TSPYL5, CACNA1G, VWA5B2, ETV4, AGMAT, PLXNA4, FGFR2, ARX, NIM1K, EMILIN2, FAM181A, COBL, IAH1, CAPG, TRIM61, ZCCHC12, FGF17, RARG, GFY, ZNF503, ZBTB7C, LCN9, DPP4, EPHA3, NTNG2, VTCN1, FHIT, DYNC1I1, TMEM106A, RHOJ, C1QL1, CALCB, SLC9B1, GXYLT2, KCNJ13, EPHX3, EFEMP2, COL12A1, RELN, TRPV4, MAOB, ACOT2, NTRK2, TTC34, AGBL2, TNFRSF10D, NRIP3, TNIK, ASPG, KHDC1, VILL, FAM50B, TIMP3, P2RX3, CTSO, DRC11, GDF6, AURKC, TRPC6, EYA1, PDP1, RNF135, PLD5, RBM47, PRTG, CALB1, CEMIP2, SFRP2, TPM2, SOHLH2, RIIAD1, GSTO2, EGLN3, GRB14, NRP1, PCDH10, SCUBE2, EPHA7, CACNG5, VEGFC, ADRA1A, TMEM271, FOXA3, TSHZ2, SEMA3D, DRD4, FXR1, LRP1B, TRIM22, ALDH1A1, TEKTIP1, DMRT3, B3GALNT1, PCSK9, ELAVL4, CFAP300, FAM43B, CPNE9, TULP1, TGFA, CAVIN3, MYH2, ALPK3, PPP1R17, ARHGAP36, EEF1A2, CYP1A1, ATP8B4, CREB5, THNSL2, DIPK1C, PCDHAC2, RNF212, FAP, CLDN23, DOCK2, RYR2, AGPAT2, FAT4, CCNO, BRINP2, SEMA3A, TRANK1, LOXL4, STEAP3, SHB, LRRC26

Column: mmc2.xlsx-1wk_DEGs_CtrlvsFXR1KO-Gene_Symbol; mmc2.xlsx-1wk_DEGs_CtrlvsFXR1KO-Ensembl_Gene_ID
Genes (305): NUF2, LMO3, ABCC4, SMIM32, POU3F1, TTF2, NR2F2, EME1, LHX9, PKMYT1, PLIN4, PRKD1, CAPN14, CHST15, TEAD2, SLITRK6, EPHB4, ACSF2, SIGIRR, NECAB1, DIO3, TRIP13, KIF4A, SOX21, RRM2, DSG2, SGCZ, FXR1, NR2E1, ATP8B4, CHEK2, POLQ, NOD1, RTKN2, PIMREG, TGIF2, WLS, HS3ST3A1, CDCA7, SFRP2, INPPL1, PTN, NPTX2, RYR3, CENPM, COL27A1, TNFAIP2, PREX2, ALKAL2, FAM50B, CHRNA2, CDCA7L, HES5, SMC4, CHODL, RYR2, NEK2, BRCA1, CMPK2, PTTG1, BRCA2, MCHR2, UHRF1, PLPP2, CELSR1, CD109, MOB3B, TTK, PKN3, CA8, GSX2, NCAPH, ECHDC3, ARHGAP11B, APOLD1, EFEMP2, LFNG, PPP1R17, CNTLN, PLEKHG4B, SPAG5, RNASET2, S1PR1, GRIA4, ARHGAP8, TICRR, MCM5, TIPIN, FHOD1, NDC80, SUCLG2, MXRA5, TCF7L1, ASF1B, PMEL, MDFI, SLC1A5, YAP1, CKS2, FAM111B, SGO1, PARD3B, PDE1A, ALPL, CCDC150, SYT2, PLCXD3, ESRRG, UBE2C, BEX5, GINS4, MAD2L1, AURKB, NFATC1, DTL, CCNA2, SLC1A3, XRCC2, ADAMTS9, SLIT3, PCDHGA12, BDH2, PCLAF, KIF11, TPD52L1, HJURP, EGFL7, TMEM51, SKA1, MTUS2, POU3F4, GLI2, SFXN2, ID1, RASSF3, ARID3C, HMGB2, ADORA1, RAB29, FKBP10, DDIAS, CNN2, PIP5K1B, FUT3, PROM1, SMOC1, CENPU, FANCD2, DHRS2, PAX6, BHLHA15, UNC5B, PLK1, CCDC141, TFEC, ANLN, SIX4, RMI2, TNFRSF10D, ZNF185, FGFRL1, CCNB1, FOXP4, SLC27A2, MOV10, CDH23, CDC6, NDE1, MTFP1, GAS2L3, PDGFD, KLF15, IRS1, CA2, FANCI, VASN, PROX1, CLMP, MCM10, CDCA5, WFDC2, HS3ST1, TEAD3, SLC4A4, TRIM61, BLM, SFRP1, GLI3, LYN, MPPED1, NCAPG, FAM111A, VRK1, CACNG5, HTR3B, SOCS2, FZD7, SHCBP1, CENPF, DLGAP5, PRR11, NHSL1, FGFR3, NEUROG2, ESCO2, EMP2, BUB1, FZD2, NOTCH3, TK1, GBX2, SCN5A, IGSF21, NUSAP1, MYCN, SORCS3, QNG1, RNASEH2B, LEF1, BIRC5, TNFRSF10B, SCARA3, KIFC1, ELN, RPP25, MCM6, LENG9, CENPE, TJP2, CCNB2, NRARP, KCNMB2, RDH10, PBK, DMRTA2, TGIF1, CFAP47, KIF14, EDNRB, AMIGO2, MELK, ITPKB, CDT1, SEMA3D, GPC4, PEG3, ESPL1, CDK2, PDLIM5, SPAG4, KIF18B, CDCA2, HK2, GINS2, CDC20, BCL2L12, STXBP6, UST, TACC3, BUB1B, DSCC1, REST, PLSCR1, NBPF19, NOTCH1, IRS4, MCM2, TRIM59, BRIP1, LOC124904542, HS3ST3B1, WNT8B, ST8SIA6, DDX60, MYBL2, WDR62, ACSBG1, ASPM, KIF2C, TSPO, TPX2, VAV3, COL25A1, AURKA, BOC, TNS3, MKI67, ECT2, TMCC3, VIM, CISH, COBL, ATAD2, SAPCD2, SLC39A8, SPC24, GTSE1, CD99, CDK1, FOXM1, E2F1, ZC3HAV1, KIF18A, INAVA, LRP4

Column: mmc2.xlsx-4wks_DEGs_CtrlvsFXR1KO-Gene_Symbol; mmc2.xlsx-4wks_DEGs_CtrlvsFXR1KO-Ensembl_Gene_ID
Genes (354): GRM7, COL9A3, SYK, PLP2, C22orf42, TIPE3, COL18A1, PPP1R1B, MYRFL, EFEMP1, PRKCB, TAFA2, CEMIP, TRPM6, DPPA4, TGFB3, MAP3K7CL, FAM43A, NIBAN1, DRD2, ARID5A, CTF1, HEY2, HERC6, CNTN5, KCNC3, BEX5, SLA, TFEC, TENM1, TNNC1, CPNE6, VAMP5, GABRG3, WDR72, RHEX, ALPK1, DMRTA2, CAPG, BDKRB2, CACNA1I, MYRF, NTSR1, HRK, DMRT3, HLA-E, ALOX5, CLIC5, MSX1, GLRA2, CPNE7, EGR1, CCDC170, CREG2, KCNH5, KRT7, CDH18, PCSK1, PSMB8, FGF14, MKX, EGFLAM, ANGPTL4, MSX2, FBXO32, LRP1B, ABCA10, NPFFR1, SOX3, IMPG2, DRC7, FRZB, CLMP, LCN9, NEUROD1, SLC5A7, SYT16, FAM81B, EMX1, GPR22, PRDM8, RNF128, C4orf50, NEUROD2, GREB1L, CLEC19A, GPR139, TCEA3, MYCBPAP, ADAMTS9, CEBPB, TFAP2C, DACH2, TNR, FGF1, NPAS4, GPR156, BIRC7, PTPRE, NEUROD6, ST8SIA3, KLF5, RALYL, LEF1, EYA2, SMIM32, POSTN, BST2, CAPN6, TAC1, KLHL34, ID1, NFIX, ZBTB7C, CCNO, TDRD12, SYNDIG1L, CSMD2, CDON, ESYT3, VWC2, SAMD3, LIN28A, SHISA2, CRHBP, KIF12, HTR1A, INHBB, PTGFR, CTXND1, SLC17A7, GREB1, EFHD1, GDNF, KCNG1, KCNS2, SCN2A, TLL2, CAPN14, GALR1, NPPB, TRPC5, LRTM2, GDA, DES, SCN7A, DIO3, OPLAH, HRH3, PLA1A, GDF10, CYBA, DGKG, HTR6, IL17RC, VSNL1, PTPRR, FMO1, IFITM1, DLEC1, NFIA, LRAT, APOL2, NTS, LGI3, LONRF3, GRIN2C, GNA14, OXTR, WNT9B, ONECUT2, RARG, PLEKHD1, RPH3A, POU2AF3, SLC26A8, AKAIN1, CROCC2, STOM, F5, SYT2, SLC6A20, FSTL4, TEKT3, SCN9A, RHCG, LHX5, DAAM2, APOL4, SLC5A9, ANKFN1, WIPI1, GALNT9, FOLR1, SPMIP6, LMO3, SLC38A5, ROR1, SUSD4, TSPO, VWA5B1, HDC, PTGES, KLHL14, PPP1R1C, COL8A2, LANCL3, DGKK, TMEM119, OTX1, COL13A1, ALCAM, FOXD1, KCTD4, PDGFC, LAMB3, NKX1-2, SHISA3, KRT222, TACR1, CNMD, FXR1, CXCL14, CHRM1, CPNE9, CALB1, KCND2, ITGA8, IFI16, SLC39A12, NPR3, PEG3, DLK1, NEFM, AK5, RBM47, RAB27B, ASIC4, PKHD1L1, NCCRP1, DUSP6, ATP13A4, SLC10A5, SHISA6, BRINP1, OPN5, KMO, FUOM, PNMA5, FMOD, INSM2, FGF17, ABCB4, PAPLN, KLHL41, FAR2, TMEM225B, ARHGAP22, GHRH, AGBL4, RELB, ADAP2, RD3, LHX1, SLC18A1, RAB3C, VILL, FMN1, OR2L13, PROSER2, MITF, NEUROG2, TMEM132B, FOXD4L1, NPPA, MAS1, NFIB, POU4F2, OLFM3, P2RX3, PRICKLE3, STK17B, LKAAEAR1, ZNF385B, CABP7, BMP8A, GLRA3, GNG8, MVP, SLC7A14, ECHDC3, PLXND1, CTSH, PAQR5, WDR38, FZD6, SYCP2, NEFL, SHISA9, ROBO3, EMB, CYP2C8, GPNMB, LUZP2, KCNQ5, SLC7A5, TYR, BHLHE22, UNC5B, DDC, TRPC6, TG, JUNB, HEY1, GCH1, TCIM, SPOCK1, SLC16A5, PHLDA2, CFAP300, DOK3, BMP6, RIMS1, NEGR1, ABCA12, ACTC1, GPX7, RGS6, QPRT, ADM2, ECRG4, LASP1NB, GABRB1, GBP1, ASPN, RYR3, CDK18, TRH, CDH9, ATF5, STRA6, RIT2, SLC24A3, NGB, C1orf115, FAM50B, MYO5B, IRS4, HTR1B, MBP, RAPGEF4, SSC4D, RTP1, DAO

Column: mmc2.xlsx-Overlapping_Genes-NPCs_vs_1wk_Ctrl_vs_FXR1KO
Genes (13): SEMA3D, CACNG5, TNFRSF10D, ATP8B4, COBL, TPD52L1, TRIM61, PPP1R17, SFRP2, RYR2, LENG9, EFEMP2, QNG1

Column: mmc2.xlsx-Overlapping_Genes-NPCs_vs_4wks_Ctrl_vs_FXR1KO
Genes (26): ZBTB7C, DMRT3, FGF17, RARG, EGR1, RBM47, MYCBPAP, P2RX3, SLC16A5, C22orf42, LCN9, CCNO, VILL, LRP1B, TFAP2C, CALB1, TRPC6, OTX1, STOM, SAMD3, CPNE9, PCSK1, SLC24A3, CFAP300, CAPG, ABCB4

Column: mmc2.xlsx-Overlapping_Genes-1wk_vs_4wk_Ctrl_vs_FXR1KO
Genes (17): TFEC, PEG3, ECHDC3, UNC5B, SMIM32, SYT2, IRS4, ADAMTS9, LEF1, DIO3, CLMP, LMO3, TSPO, RYR3, CAPN14, ID1, NEUROG2

Column: mmc3.xlsx-WGCNA_Gene_Connectivity-Gene; mmc3.xlsx-DEGs_Modules-Gene
Genes (766): TDRD12, ECRG4, HDC, NPTX1, ARHGAP8, FOXD1, POU2AF3, INSM2, PAPLN, TRH, AURKA, BDKRB2, APOL2, IFI16, CREG2, PCLAF, TCEA3, IRS1, PLEKHG4B, NBPF19, IRS4, SLC18A1, YAP1, BST2, INPPL1, ATF5, FBXO32, TCF7L1, PLD5, ZDHHC22, WDR38, EDNRB, FZD7, IL17RC, PEG3, TENM1, HLA-E, GNA14, NIM1K, FXR1, DIPK1C, SHISA2, ARID3C, CYBA, CD99, GREB1, ARHGAP11B, ZC3HAV1L, GRIN2C, FZD2, KIF18B, POU2F2, NRROS, MOV10, MAOB, BHLHA15, AURKC, PDGFC, ABCA10, HRK, SCUBE2, CENPE, AKAIN1, COL12A1, HMGB2, DHRS2, MITF, SLC10A5, ADORA1, VWC2, FANCI, DRC11, APOL4, PTGES, BMP8A, CEMIP, EEF1A2, NDC80, ETV4, SUCLG2, REST, ESPL1, TRIM58, CDCA7L, FMN1, MTFP1, COBL, RELB, ARX, PRTG, FTCD, F5, PBK, HTR6, HES5, RIIAD1, FAM43B, GSAP, AGBL2, MARVELD2, ACSF2, ERBB4, LRRC26, KCNJ13, SYCP2, PCDH8, TMEM132E, SHISA6, GTSE1, GBX2, STRA6, BUB1B, PLCXD3, KCNC3, HS3ST3A1, LGI3, TMEM225B, CAPG, E2F1, ST8SIA3, TMEM271, MAP3K7CL, NPFFR1, ALKAL2, FOXD4L1, SMIM32, THNSL2, TNR, KCND2, RHEX, RD3, OR2L13, KLHL14, HEY2, NTS, LRP4, NECAB1, IMPG2, HTR3B, MKX, SLC38A5, NOTCH1, SLC1A3, ZCCHC12, ATAD2, COL25A1, MYD88, ALOX5, NPAS4, PTTG1, BIRC7, FRZB, LEF1, HERC6, DCAF12L1, QPRT, SLIT3, FAP, GDA, WIPI1, CDK1, ARID5A, SCARA3, MCM6, GINS2, RMI2, EME1, TICRR, MCM10, DRD4, CNTN5, TRPM6, ECT2, DRC7, JUNB, SOX21, NEK2, CROCC2, SCN2A, SLC5A7, RDH10, CHODL, OLFM3, CENPU, RALYL, BRINP1, DTL, CCDC170, ASF1B, CISH, KIF2C, RNF128, AGMAT, NEUROD2, RYR2, GRB14, CDC20, PLA1A, TRPV4, SLC9B1, TGIF1, GALR1, STXBP6, SLC27A2, VWA5B1, ZC3HAV1, OTX1, SLC16A5, SGCZ, EFEMP1, CPNE6, RHOJ, TCIM, IGSF21, GPC4, GLRA3, HS3ST3B1, SKA1, PROX1, FANCD2, ID1, AURKB, ITPKB, HEY1, AMIGO2, SPOCK1, B4GALNT1, PTPRE, DMRTA2, CAPN14, LONRF3, PDGFD, SLC6A20, FOXP4, LYN, TEAD3, NCCRP1, CCDC200, NTRK2, POLQ, DLGAP5, BCL2L12, BHLHE22, PIMREG, POU4F2, SLC26A8, GRIA4, TACC3, KCNK3, FAM43A, KCNG1, NFIB, ESCO2, SLC39A8, KIF12, CA2, SLC39A12, SUSD4, ADRA1A, BRCA2, ADAP2, SLC7A5, RARG, CD109, CLEC19A, SHB, CA8, C1QL1, FUOM, CNN2, MXRA5, PARP9, TGFA, MDFI, DSG2, ASIC4, SYNDIG1L, CDCA2, CALCB, DES, BUB1, KIF11, PLXNA4, LCN9, DDIAS, TNFRSF10B, SFRP2, CCDC150, LENG9, ADAMTS18, FEZF2, SMOC1, HTR1A, NCAPG, UHRF1, BIRC5, C14orf39, TNNC1, TPX2, GPR22, CHRM1, KIF4A, TSPO, LFNG, BEX5, NUSAP1, CEMIP2, HRH3, SORCS3, ZCWPW2, PCSK9, NIBAN1, BLM, ASPG, RTP1, RNASET2, FGFR3, RBM47, CREB5, RNASEH2B, NEFM, KRT7, PRKCB, ROR1, POU3F1, MAS1, WDR62, PDE1A, STK17B, CCSER1, EFHD1, SLITRK6, WNT8B, PROM1, EYA2, TTK, ELN, CHEK2, DLEC1, EMP2, GREB1L, LHX1, TGFB3, CACNA1I, TIPE3, FSTL4, PLIN4, TTF2, CCNA2, MYRF, SPC24, ROBO3, PLXND1, SFXN2, DPP4, GCH1, RPP25, SCN9A, VAV3, EMILIN2, POSTN, MPPED1, NDE1, ACTC1, CENPF, CCNB2, FAR2, ESYT3, PAQR5, BDH2, TEKT3, POU3F4, COL8A2, ATP8B4, CRHBP, CHRNA2, NPPA, OPN5, VAMP5, CACNA1G, TMEM106A, NEGR1, CNTLN, RYR3, DIO3, CCNB1, CXCL14, EVC2, ANGPTL4, NCAPH, KIFC1, CDC6, HJURP, QPCT, VSNL1, PMEL, NEUROD1, RELN, NFIX, DSCC1, CFAP300, EGLN3, LUZP2, DRD1, LAMB3, PLPP2, NEUROD6, WDR72, BRIP1, EMX1, MYCBPAP, ITGA8, PCSK1, TAFA2, RGS4, XRCC2, GRM7, KLF5, SYK, PLAC9, LAMP5, FGFRL1, PRDM8, TIMP3, PLSCR1, STEAP3, TYR, IAH1, ZNF385B, CDH9, TFEC, PKMYT1, GSTO2, CTF1, ATP2B3, NR2E1, FHOD1, LOXL4, FGF17, S1PR1, FAM81B, GABRB1, ATP13A4, SSC4D, ALPK1, GDNF, SHISA3, GBP1, PDLIM5, HK2, TJP2, OPLAH, PTPRR, NTNG2, DACH2, NOD1, RGS6, FAM181A, CHST15, CYP2C8, CCDC187, PDE6B, FUT3, IL1RAP, SLA, FOXC1, DYNC1I1, PRR11, DOCK2, EGR1, TNIK, INHBB, LASP1NB, WFDC2, GPR156, EGFL7, NKX1-2, PLP2, ASPN, CTXND1, TMEM51, VWA5B2, EGFLAM, MBP, EPHA3, CYP1A1, BRCA1, LRP1B, PLK1, FHIT, PCDH17, DGKK, GINS4, GPNMB, MYBL2, PCDHAC2, SCN7A, GALNT9, RIMS1, KLF15, ALPL, TTC9B, COL13A1, SLC24A3, AK5, CPNE7, TFAP2C, VILL, SAPCD2, WNT9B, DLK1, DRD2, TULP1, VRK1, RAB27B, SPAG5, BRINP2, TG, NFIA, VIM, ADAMTS2, CTSO, DOK3, NALCN, RPH3A, ATP2B2, TSPYL5, DAAM2, ALDH1A1, LRTM2, ADAMTS9, MSX2, TRANK1, RTKN2, ESRRG, ANKFN1, PTPRN, CDK18, MKI67, TRPC5, GLRA2, KCTD4, CPNE9, RAB29, CDCA5, VTCN1, KIF18A, SOCS2, GAS2L3, TNFAIP2, TIPIN, CCKBR, EFEMP2, KCNS2, SFRP1, AGBL4, DMRT3, TACR1, GABRG3, LHX5, P2RX3, MYO5B, APOLD1, GNG8, RAPGEF4, GFRA2, PPP1R17, NOS2, FAM111B, INAVA, TUSC1, DDC, GLI3, CTSH, TPD52L1, PARD3B, NEUROG2, NRARP, CENPM, ALPK3, NR2F2, AGPAT2, SYT2, BMP6, FAM111A, NRIP3, VGF, ELAVL4, ADM2, SHISA9, WLS, FKBP10, PROSER2, CAPN6, DAO, TPM2, KIF14, NOTCH3, FOXM1, GLI2, LANCL3, MOB3B, CSMD2, PRICKLE3, TMEM132B, KMO, KCNH5, MVP, ECHDC3, RAB3C, CRH, ALCAM, HTR1B, ST8SIA6, LKAAEAR1, FMO1, PREX2, KCNMB2, C1orf115, RHCG, CDK2, TNS3, SLC17A7, CCNO, SGO1, COL27A1, MCM5, PLEKHD1, KLHL34, DPPA4, NRP1, ABCB4, TLL2, MCM2, ABCC4, TRIP13, VWDE, COL18A1, ADAM28, CDH18, HAAO, FOLR1, UST, DGKG, SIGIRR, TEAD2, KLHL41, SLC1A5, FGFR2, TRIM22, CDH23, NPTX2, ZNF185, PNMA5, SYT16, KRT222, GDF10, GDF6, IFITM1, VASN, ACSBG1, PHLDA2, FMOD, LMO3, PDP1, ZBTB7C, MELK, SMC4, PKN3, HS3ST1, PTN, DDX60, SLC7A14, MTUS2, PSMB8, SIX4, CMPK2, NUF2, RRM2, LOC124904542, PIP5K1B, TAC3, TRPC6, C4orf50, RNF135, CKS2, BOC, EYA1, NEFL, SLC4A4, IRAK1, CLDN23, CACNG8, ZNF503, CACNG5, SHCBP1, CEBPB, FGF1, GHRH, TNFRSF10D, HS3ST2, TAC1, ARHGAP36, CELSR1, ACOT2, SOX3, PTGFR, SPMIP6, TMEM119, OXTR, PRKD1, NFATC1, CAVIN3, RIT2, CDCA7, NTSR1, FGF14, TSHZ2, MYCN, FOXA3, C22orf42, ONECUT2, EMB, CDON, EPHB4, LRAT, TGIF2, CDT1, NHSL1, CALB1, GPX7, KCNQ5, SCN4A, KHDC1, ARHGAP22, ARHGEF5, MAD2L1, RASSF3, LURAP1L, LIN28A, SAMD3, GPR139, GXYLT2, GSX2, SCN5A, CLMP, PCDH10, RNF212, STOM, FZD6, LINGO3, ABCA12, PPP1R1B, TK1, TRIM59, MYH2, MSX1, B3GALNT1, ANLN, NGB, UBE2C, ASPM, PAX6, COL9A3, SOHLH2, CLIC5
